Source: Rummagene, which extracts columns of genes from supplementary tables. Genes are given as human symbols even where the study used another organism, and not in the table's order.

Genes (6): STK11, PTEN, BRCA2, TP53, CDH1, BRCA1
Column: ADBI-9-e00846.nxml-Table_1-Mutated_Gene

Paper: PMC12624829
